Source: Rummagene, which extracts columns of genes from supplementary tables. Genes are given as human symbols even where the study used another organism, and not in the table's order.

Genes (10): MIF, THBS1, SERPINE1, PRL, CCL5, ERBB2, TTR, SELE, SAA1, KRT19
Column: v1.xml-Table_3-Gene

Paper: PMC3308353
